Gene lists read by software from the paper's tables and supplementary files (Rummagene). Names were converted to human gene symbols, whatever the organism studied; row order is not kept.

Genes (8): ATP5F1D, ATP5PB, ATP6V0C, GAPDH, NDUFA6, NDUFB11, NDUFS8, SDHA
Column: pone.0113784.s006.docx-0-Name
Caption: relative gene expression was calculated by 2−△△CT method. PCR primer sequences are shown in **Table S3**  PCR primer sequences. (DOCX)  Click here for additional data file

Paper: PMC4249960
